Source: Rummagene, which extracts columns of genes from supplementary tables. Genes are given as human symbols even where the study used another organism, and not in the table's order.

Genes (7): CASP3 CYP2C19 CYP2C9 CYP3A4 ESR1 MAP2K2 PIK3CA
Column: antioxidants-13-01030.nxml-Table_5-Targets

Paper: PMC11429434
